Paper: PMC10795223
Source: Rummagene, which extracts columns of genes from supplementary tables. Genes are given as human symbols even where the study used another organism, and not in the table's order.

Column: 12917_2023_Article_3874.nxml-Table_2-Gene
Genes (10): ACADL, MDH2, HSD17B4, NDUFS1, HIBCH, TYK2, GAPDH, SDHC, TNF, CXCL10
